Gene lists read by software from the paper's tables and supplementary files (Rummagene). Names were converted to human gene symbols, whatever the organism studied; row order is not kept.

Genes (5): ABCC6, ANXA2, CSAD, KRT18, SLC16A7
Column: GHFBB-12-131.nxml--Gene
Caption: grouped in 9 classes. Details of figure 4 and additional information are tabulated in **table 2**  Numbers of 27 terms relevant to the 31 DEGs are clustered in the 9 groups. %G/T refers to percentage of genes that are involved in term. Gene column shows the gene which participates in the related termSLC16A7CSADKRT18ABCC6ANXA2

Paper: PMC6536018
